Gene lists read by software from the paper's tables and supplementary files (Rummagene). Names were converted to human gene symbols, whatever the organism studied; row order is not kept.

Genes (277): ADAMTS9 AGTR1 AKR1C1 AKR1C3 AKR1C4 AMDHD1 ANLN ANXA13 AREG ARG1 ASPM ATAD2 ATP9A AURKA AURKB B3GALT2 BCAT1 BEX1 BIRC5 BRINP3 BTBD16 BUB1 BUB1B C16orf54 C2CD4B C2orf72 CA2 CACNB2 CADPS CBX2 CCDC110 CCDC160 CCDC183 CCL20 CCNA2 CCNB1 CCNB2 CCR6 CCRL2 CD24 CD302 CDC45 CDCA2 CDCA3 CDCA5 CDCA8 CDH17 CDKN3 CDX2 CENPA CENPE CENPF CENPH CENPK CENPN CEP55 CHAF1A CHTF18 CKAP2L CKS1B CLDN3 CLDN4 CLRN3 COL2A1 CRIP1 CTSZ CYYR1 DDAH2 DDX43 DEPDC1 DEPTOR DIAPH3 DLAT DLGAP5 DLK1 DMKN DTL ELSPBP1 EMCN EML4 EPO EPS8L3 ERBB4 ESCO2 ETV1 FABP1 FAM151A FAM227B FBXO17 FGF19 FIGNL2 FIRRM FMOD FNDC7 FRAT1 FXYD2 FXYD3 FZD4 GABRA2 GAS2 GAS2L3 GBA3 GK GLYATL2 GNG4 GP2 GREM2 GUCY2C H1-1 H1-5 H2AC16 H3C15 H3C2 H4C4 H4C5 HAVCR1 HJURP HLA-DQB1 HMGA2 HMMR HNF1A HOXD9 HS3ST5 HTRA3 ICAM3 IGSF1 IL15RA IL24 INO80 IQGAP3 JAML JAZF1 KCNJ16 KIF11 KIF14 KIF15 KIF18A KIF22 KIF23 KIF2C KIFC1 KLF2 KNSTRN LFNG LGALS2 LINGO1 LNP1 LOX LPAR1 LRRC3 LVRN MAD2L1 MAOA MASP1 MBOAT4 MCM2 MCM3 MELK MGLL MGST1 MPP4 MTTP NCAPG NDC80 NKX2-8 NQO1 NTS NUF2 NUGGC NUSAP1 OBSL1 OIP5 OR10G4 OR51E1 OR5H14 P4HA1 PAQR9 PBK PCOLCE2 PDE3B PDGFRA PIF1 PIGZ PKIB PKN3 PLAC8 PLCXD1 PLEKHB1 PLPP7 PNPLA3 POLQ POU2AF3 PPARG PRC1 PRL PRR11 PRR16 PRSS2 PRSS3 PSRC1 PYCR1 RAB3C RACGAP1 RNASE1 RNF183 RPL39L RPP30 RPS6KA3 RRM2 RUMY1 S100P SAPCD2 SCARA3 SCML4 SCRN1 SECISBP2L SEMA3D SGO1 SI SKA1 SKA3 SLC17A9 SLC18B1 SLC19A3 SLC1A7 SLC38A11 SLC51A SLC5A8 SLC6A19 SLC7A10 SLC7A11 SPAG4 SPATA9 SPC25 SPOCK2 SPON2 SQLE ST3GAL6 STEAP1 SULT1C3 SULT1C4 SVIP TACC3 TBL1X TBL1Y TFCP2L1 TFF1 TFF2 TFPI TM4SF1 TM4SF4 TMEM97 TNFSF4 TOP2A TRH TRHDE TRIP13 TRNP1 TSPAN8 TTK TUBA1A TUBB2B UBE2C UGT2B10 UGT2B11 UGT2B7 UHRF1 UNC13C VAV3 VNN2 VPS54 ZC3H11D ZNF316 ZNF597 ZNF618 ZWILCH ZWINT
Column: oncotarget-05-7540-s003.xlsx-Sheet1-Supplementary_Table_S2
Caption: dashed line. Furthermore, 28 shRNAs were commonly decreased in both cell lines (Fig. 2B, **Supplementary Table S1**)

Paper: PMC4202142
